Source: Rummagene, which extracts columns of genes from supplementary tables. Genes are given as human symbols even where the study used another organism, and not in the table's order.

Genes (15): ATP5PF, C2, C3, C4A, C5, C6, C7, CYRIB, F2, F3, F5, F7, F8, PSMD1, RLN2
Column: Data_Sheet_1.docx-0-Sample
Caption: of effective sequences per sample was 34,216–76,146 with an average length of 399–428 bp (**Supplementary Table 1**)  Click here for additional data file

Paper: PMC9691972
